Paper: PMC5462630
Source: Rummagene, which extracts columns of genes from supplementary tables. Genes are given as human symbols even where the study used another organism, and not in the table's order.

Column: main.nxml--Gene_symbol
Caption: the presynaptic neuron being differentially methylated between responders and non-responders to RDN (Fig. 2, **Table 3**)  Differential methylation of genes invovled in glutamate pathwaysGene symbolCAMK4GRIA3GRIN2BGRIK4GRM8SLC1A7SLC17A7Glutamate biosynthesis and degradationGLUD1GLUD2
Genes (54): ACE2, ADRA1A, ADRA2C, AFF3, ALOX12, ARHGEF10, ATP2B3, CA5B, CACNA1F, CBX7, CCDC81, CELF4, CHM, CYB5B, DNAJB6, FANCB, FHL1, GALNT18, GPIHBP1, GYPC, HUWE1, JARID2, LMO3, LONRF3, MAOA, MXRA5, NEGR1, NKRF, NMNAT3, NOTCH4, PDE11A, PDZD4, PIGA, PNMA3, PRRG1, PTGFR, RAB1A, RBFOX1, RBFOX3, SCN4B, SLC39A8, SLC6A1, SLC6A2, SLC7A3, SLITRK4, SRPX, THBS2, TIMP1, TMEM47, TMSB15B, WDR27, XPNPEP2, ZDHHC15, ZNF614

Column: main.nxml--Glutamate_signaling
Genes (9): CAMK4, GLUD1, GLUD2, GRIA3, GRIK4, GRIN2B, GRM8, SLC17A7, SLC1A7
